Paper: PMC9918514
Source: Rummagene, which extracts columns of genes from supplementary tables. Genes are given as human symbols even where the study used another organism, and not in the table's order.

Column: 41420_2023_1355_MOESM1_ESM.docx-0-Antibody
Caption: 4000 luminescence imaging system. The antibodies in this study are shown in Supplementary Table **S1**  Table S1
Genes (8): BCL2 CDK2 EIF2AK3 GAPDH HSP90AA1 HSPA5 NAT10 PCNA
